Source: Rummagene, which extracts columns of genes from supplementary tables. Genes are given as human symbols even where the study used another organism, and not in the table's order.

Genes (5): ELANE, IL17A, IL4, MMP9, OCA2
Column: tp-09-04-469.nxml--Cytokines
Caption: NE, MMP-9, and IL-4 levels were less consistent (r=0.111, 0.420, 0.774, 0.253, 0.096; P>0.05; **Table 3**)  Correlation analysis of ICOSL, IFN-γ, NE, IL-17, and MMP-9 in BALF. The concentration of ICOSL and IL-17 in BALF were showed good correlation, (r=0.774; P=0.009), while ICOSL, IFN-γ, NE, MMP-9, and IL-4 were less consistent, (r=0.111, 0.420, 0.253, 0.096; P>0.05)PIFN-γNEIL-17MMP-9IL-4

Paper: PMC7475312
